Gene lists read by software from the paper's tables and supplementary files (Rummagene). Names were converted to human gene symbols, whatever the organism studied; row order is not kept.

Genes (147): ABHD13 ACSS2 AGO1 ANP32A AP1M1 AP2A1 AP2B1 ARHGAP17 ARMCX3 ATE1 BCAT2 BLK BRCC3 CAPZA2 CARHSP1 CCDC124 CCDC22 CD9 CD99 CHMP1A CLCN3 CLIC1 CLIC4 COCH COPG1 CPNE3 CPT1A CREB1 CUTA CXCL12 CXCL3 CYB5R1 DBT DCTPP1 DERL1 DHRS7B DIPK2A DNM1L DOCK5 ECI2 EGF EHBP1 ENDOD1 ERAP1 ERGIC1 ESYT1 ETFDH FAM162A FAM234A FGB FHL1 GANAB GATM GBP4 GNAI2 GNB1 GNB4 GNG10 GP9 GSDMD HADHA HK1 HLA-E HSPA1B HYPK KALRN LBP LRRFIP1 LYN MAN2A2 MAPK1 MBLAC2 MFN2 MPC2 MPST MTM1 MTMR12 NBEAL2 NDUFA9 NDUFS7 NLRX1 NRBP1 NUCB1 OGDH PCYT1A PDP1 PDPR PEPD PEX14 PF4V1 PGLS PGRMC2 PPM1F PPP1CB PPP2R2D PRDX5 PRKD2 PRRC2C PSMG1 RAB14 RAB18 RAB21 RAB34 RAB3GAP1 RAC1 RAC2 RALA RAP2B RPE SAFB SAMM50 SCCPDH SDHB SEC23IP SERPINE1 SH2D3C SKP1 SLC25A1 SLC25A12 SNRPC SPCS1 STMN1 STT3B SYPL1 SZRD1 TARS3 TBXAS1 THBS1 TIMM44 TKFC TMEM167A TMEM256 TNPO1 TOMM70 TRIR TST TTC9C TUBA1A TUBB6 UBE2F UMAD1 VDAC2 VPS41 VPS4B WDR11 WDR81 YWHAQ
Column: 41598_2025_Article_24461.nxml-Table_2-Gene

Paper: PMC12630839
